Paper: PMC9394047
Gene lists read by software from the paper's tables and supplementary files (Rummagene). Names were converted to human gene symbols, whatever the organism studied; row order is not kept.

Column: 13059_2022_2745_MOESM12_ESM.docx-0-Gene; 13059_2022_2745_MOESM11_ESM.xlsx-Sheet1-Unnamed_4
Caption: The review history is available as Additional file **12**  Additional file 12. Peer review history
Genes (6): CYP27B1, NPC2, MYBPHL, PFKP, CD79B, GSDMC
